Paper: PMC11170897
Gene lists read by software from the paper's tables and supplementary files (Rummagene). Names were converted to human gene symbols, whatever the organism studied; row order is not kept.

Column: 12885_2024_Article_12451.nxml-Table_1-Gene
Genes (8): CCDC80, JAK1, JAK3, STAT2, STAT3, STAT4, STAT5A, STAT5B
